Source: Rummagene, which extracts columns of genes from supplementary tables. Genes are given as human symbols even where the study used another organism, and not in the table's order.

Genes (5): COL22A1, CRYGN, GZMB, MSTN, OSMR
Column: 41598_2025_Article_95067.nxml-Table_2-Id; 41598_2025_Article_95067.nxml-Table_3-Unnamed_0

Genes (2293): AACS, AARD, ABCB4, ABCB9, ABCC11, ABCC12, ABCC4, ABCG4, ABHD15, ABHD8, ABI3, ABLIM2, ACBD7, ACE, ACHE, ACKR4, ACMSD, ACP5, ACRBP, ACSBG2, ACSM3, ACTA2, ACTB, ACTG2, ACTL6B, ACTRT3, ACVR1C, ACY3, ADAD2, ADAM11, ADAM22, ADAM8, ADAMTS15, ADAMTS16, ADAMTS19, ADAMTS2, ADAMTS4, ADAMTS5, ADAMTS8, ADAMTSL2, ADAMTSL3, ADARB1, ADCY2, ADCY5, ADCYAP1, ADGRA1, ADGRB1, ADGRB2, ADGRE1, ADGRE2, ADGRE3, ADGRG7, ADGRL4, ADH4, ADIG, ADM2, ADPRH, ADRA1A, ADRA2A, ADRA2C, ADRB3, ADTRP, AFAP1L1, AFF2, AFF3, AGAP3, AGBL1, AGBL2, AGER, AGR3, AGTR1, AGXT, AHCY, AIF1, AIFM3, AIM2, AJAP1, AJM1, AK5, AKAP6, AKR1B15, AKR1E2, AKT3, ALAS2, ALDH2, ALDH8A1, ALDOB, ALOX15B, ALOX5, ALOX5AP, ALOXE3, ALPK3, AMDHD1, AMH, AMIGO1, ANKFN1, ANKH, ANKRD18A, ANKRD2, ANKRD30B, ANKRD31, ANKRD34C, ANKRD53, ANKRD55, ANKRD65, ANKS1B, ANO3, ANO4, ANPEP, ANXA11, ANXA2, ANXA3, ANXA5, ANXA8L1, AOAH, AOC1, AOC2, AP2A2, AP3B2, APBA2, APBB1IP, APEX2, APOBEC3D, APOC2, APOE, APOL1, AQP5, AQP7, AR, ARAP3, AREG, ARFGEF2, ARFGEF3, ARHGAP15, ARHGAP20, ARHGAP22, ARHGAP25, ARHGAP26, ARHGDIG, ARHGEF11, ARHGEF19, ARHGEF28, ARMC12, ARPC1B, ARPP21, ARRB1, ARX, ASB2, ASB4, ASCL5, ASIC2, ASIP, ASPA, ASPDH, ASPHD1, ASPM, ASPNAT, ASTL, ASXL3, ATCAY, ATF7IP2, ATOH7, ATP11C, ATP1A3, ATP1A4, ATP1B4, ATP4A, ATP5MF, ATP6V0D2, ATP6V1B1, ATP8A2, ATP8B3, ATP8B4, AUH, AVPI1, B2M, B3GALT2, B4GALNT3, B4GALT6, BACE2, BAIAP2L2, BAIAP3, BARHL1, BARX1, BARX2, BASP1, BATF, BATF3, BCAS1, BCAS4, BCL11B, BCL2A1, BCL2L11, BCL2L12, BCL6B, BDNF, BEND4, BEX4, BHLHE22, BHMT, BICDL1, BICRAL, BIN1, BMF, BMP2, BOK, BPIFB2, BRINP1, BRIP1, BRSK1, BRSK2, BSPRY, BTBD16, BTBD17, BTK, BTNL8, BTNL9, BZW1, C10orf67, C10orf90, C11orf87, C11orf97, C19orf81, C19orf84, C1QA, C1QB, C1QC, C1QL1, C1QL2, C1QTNF4, C1QTNF6, C1orf115, C1orf162, C2CD2L, C2CD4B, C2CD4C, C2CD4D, C2orf15, C2orf66, C3AR1, C3orf49, C3orf80, C5orf46, C7orf57, C8orf58, C9orf50, CA10, CA12, CA4, CA7, CABLES1, CACNA1A, CACNA1B, CACNA1C, CACNA1D, CACNA1E, CACNA1F, CACNA1G, CACNA1I, CACNA1S, CACNA2D1, CACNA2D2, CACNA2D4, CACNG2, CACNG6, CACNG8, CALB1, CALB2, CALHM1, CALHM5, CALHM6, CALU, CALY, CAMK1G, CAMK2N2, CAMP, CAMSAP3, CAPN13, CAPN3, CAPN6, CAPN8, CARD6, CARMIL3, CARTPT, CASKIN1, CASP5, CASZ1, CATIP, CATSPER1, CATSPERQ, CBFA2T3, CBLN1, CBLN2, CBLN4, CBX2, CBX7, CCDC102A, CCDC125, CCDC177, CCDC183, CCDC188, CCDC194, CCDC3, CCDC68, CCDC81, CCDC85B, CCIN, CCK, CCKBR, CCL14, CCL18, CCL20, CCL23, CCL24, CCL25, CCL26, CCL28, CCL5, CCNA1, CCNJL, CCNO, CCR4, CCR5, CCRL2, CCSER1, CD101, CD151, CD163, CD1C, CD1D, CD1E, CD2, CD207, CD22, CD244, CD248, CD300A, CD300C, CD300E, CD300LB, CD300LF, CD33, CD3D, CD3E, CD3G, CD4, CD40, CD40LG, CD48, CD53, CD55, CD5L, CD63, CD69, CD7, CD70, CD72, CD79B, CD80, CD86, CD8B, CD93, CD96, CDA, CDC25A, CDC42BPB, CDC42EP5, CDH12, CDH15, CDH18, CDH22, CDH9, CDHR1, CDHR4, CDHR5, CDK15, CDK17, CDK18, CDK5R2, CDKL2, CDKL5, CDKN1C, CDT1, CDYL2, CEACAM1, CEACAM3, CEACAM4, CEACAM6, CEBPB, CELA1, CELF5, CELSR1, CENPA, CEP170B, CER1, CES4A, CETP, CFAP107, CFAP141, CFAP144, CFAP44, CFAP45, CFAP54, CFD, CFTR, CGAS, CGREF1, CHAC1, CHAD, CHADL, CHAT, CHD3, CHGA, CHIC1, CHIT1, CHODL, CHPF, CHRDL2, CHRM1, CHRM4, CHRM5, CHRNA1, CHRNA2, CHRNA5, CHRNB2, CHRNB3, CHST1, CIDEA, CIMAP1B, CISH, CLDN11, CLDN23, CLDN7, CLDN9, CLEC10A, CLEC18A, CLEC1A, CLEC4A, CLEC4D, CLEC4E, CLEC4F, CLEC4G, CLEC7A, CLIC1, CLIC4, CLIC5, CLIP4, CLN5, CLTRN, CLVS2, CMIP, CMKLR1, CMTM7, CNDP1, CNGA4, CNGB1, CNIH2, CNKSR1, CNKSR2, CNN2, CNTN2, CNTN4, CNTN5, CNTN6, CNTNAP1, CNTNAP2, CNTNAP4, COBL, COG1, COL15A1, COL19A1, COL1A2, COL22A1, COL26A1, COL28A1, COL2A1, COL6A2, COL6A6, COL8A2, COQ2, CORO2A, CORO6, CORT, COX4I2, COXFA4L2, CPA3, CPA6, CPB1, CPEB3, CPED1, CPLX1, CPLX2, CPNE7, CPNE9, CREG2, CRH, CRHBP, CRHR2, CRY2, CRYGN, CSAG1, CSF2RB, CSF3R, CSMD3, CSRP2, CST7, CSTA, CTCFL, CTNNA3, CTRC, CTSB, CTSW, CTSZ, CTXN1, CTXN2, CTXN3, CUX2, CXCL13, CXCL9, CXCR1, CXCR3, CXCR6, CYB5R2, CYGB, CYP17A1, CYP19A1, CYP1A1, CYP26B1, CYP26C1, CYP27B1, CYP46A1, CYP4X1, CYP7B1, CYSLTR1, CYTH1, CYTH4, CYTIP, CYTL1, CYYR1, DAB1, DACH2, DACT3, DAGLA, DAPK2, DAPL1, DAPP1, DBH, DBX2, DCAF12L2, DCDC2B, DCHS1, DCLK3, DCN, DDN, DEF6, DEPDC1, DESI2, DGKI, DHDH, DHRS13, DHRS4, DIRAS1, DISC1, DKKL1, DLG4, DLGAP2, DLGAP3, DLK2, DMBT1, DMBX1, DMP1, DMRT1, DMRT2, DMTN, DNAAF1, DNAAF3, DNAH1, DNAH10, DNAH11, DNAH6, DNAH9, DNAJA4, DNAJB2, DNAJC5G, DNASE2B, DOCK2, DOCK3, DOCK5, DOHH, DOK2, DOK3, DPEP1, DPEP2, DPYS, DRAM1, DRC12, DRD1, DRD5, DRGX, DSP, DTHD1, DTNB, DTX2, DUSP2, DUSP8, DVL1, DYNC1I1, DYNLT1, DYRK3, E2F1, EBF2, EBI3, EBPL, ECSCR, EDARADD, EDIL3, EDN2, EEIG2, EFCAB5, EFHD1, EFHD2, EFNA3, EFNB1, EFNB3, EFR3A, EGF, EGFL7, EGFLAM, EGR4, EHD3, EIF2S3B, EIF4E3, ELF4, ELN, ELSPBP1, EMILIN1, EMILIN2, EMILIN3, EMX2, EN1, EN2, ENG, ENO3, ENPEP, ENPP2, ENPP4, ENTPD3, ENTREP2, EPB41L1, EPB41L3, EPB41L4B, EPCAM, EPHA1, EPHA10, EPHA5, EPHA6, EPHA7, EPHA8, EPHB4, EPHX3, EPHX4, EPO, EPOP, EPS8L1, EPX, ERC2, ERCC6L, ERGIC3, ERICH2, ERICH3, ERLN, ERMP1, ERVW-1, ESM1, ETNPPL, ETS1, ETV2, ETV7, EVA1A, EVA1B, EVA1C, EVC2, EVI2B, EVI5L, EVPL, EVX1, EVX2, F11, F2RL2, F2RL3, F7, FA2H, FAAH, FABP1, FABP3, FABP6, FADS6, FAM107B, FAM110A, FAM111B, FAM124B, FAM131C, FAM149A, FAM153A, FAM163A, FAM163B, FAM171A2, FAM177B, FAM180A, FAM181B, FAM186B, FAM20A, FAM222A, FAM228A, FAM3D, FAM50B, FAM53A, FAM81A, FANCE, FAP, FAS, FASLG, FAXDC2, FBLL1, FBLN2, FBN2, FBP1, FBXL15, FBXL16, FBXL18, FBXL19, FBXL2, FBXO27, FBXO39, FBXO41, FBXO43, FCAMR, FCAR, FCER1A, FCER1G, FCER2, FCGBP, FCGR2B, FCHO1, FCMR, FCN3, FCRL5, FER1L6, FERMT1, FERMT3, FES, FEZF2, FFAR1, FGF13, FGF17, FGF22, FGF8, FGF9, FGR, FHAD1, FHIP2A, FIBCD1, FKBP5, FLT3, FLT3LG, FLT4, FMNL1, FN3K, FNDC10, FNDC11, FOLH1, FOLR2, FOLR3, FOXA2, FOXA3, FOXD2, FOXD3, FOXL2, FOXN4, FOXP2, FOXP4, FOXQ1, FPR2, FPR3, FREM3, FRK, FRMD4B, FRMPD1, FRMPD2, FRRS1, FRRS1L, FRZB, FST, FSTL4, FTCD, FUOM, FUT1, FXR2, FXYD1, FXYD5, FYB1, FZD2, FZD6, FZD9, G0S2, GABRA1, GABRD, GABRG1, GABRG2, GABRR1, GAD1, GAL3ST1, GALNT14, GALNT18, GALNTL5, GALNTL6, GARIN5A, GATA3, GATA4, GBGT1, GBP4, GBX2, GCOM1, GDA, GDF10, GDF15, GFI1, GFI1B, GFRA2, GFY, GGACT, GIMAP4, GIMAP6, GIPC3, GIPR, GJA3, GJA4, GJB1, GJB5, GJB6, GJC2, GJD2, GJD4, GLA, GLB1L3, GLI3, GLP2R, GLRA1, GLS2, GLT1D1, GLYCTK, GMFG, GMPR, GNAO1, GNGT2, GNRHR, GOLGA7B, GP6, GPBAR1, GPC3, GPC4, GPC5, GPIHBP1, GPLD1, GPR137C, GPR141, GPR143, GPR150, GPR156, GPR157, GPR160, GPR162, GPR176, GPR18, GPR26, GPR27, GPR34, GPR39, GPR45, GPR52, GPR6, GPR62, GPR63, GPR65, GPR68, GPR78, GPR83, GPR84, GPR85, GPR88, GPRIN1, GPRIN2, GPSM3, GREB1L, GREM1, GREM2, GRHL3, GRIA1, GRIN1, GRIN2C, GRIN3A, GRIP1, GRIP2, GRM1, GRM3, GRM4, GRM5, GRM7, GRM8, GSC, GSDMA, GSG1, GSG1L2, GSTO2, GSX1, GSX2, GTF2IRD2, GUCA1A, GZMA, GZMB, GZMH, HAAO, HACE1, HAL, HAMP, HAND2, HAPLN2, HAPLN3, HAS1, HASPIN, HAVCR2, HBE1, HCAR1, HCAR2, HCAR3, HCK, HCLS1, HCN2, HCN4, HCRTR1, HDAC11, HEATR4, HECW1, HELZ2, HENMT1, HES2, HESX1, HGD, HHATL, HHIPL1, HIPK4, HIVEP2, HLA-DOB, HLA-DQA1, HLA-DRB1, HLA-DRB5, HMCN1, HMG20B, HMGA2, HMGCLL1, HMGN2, HOXA1, HOXA2, HOXA9, HOXB13, HOXB2, HOXB4, HOXB5, HOXB6, HOXB9, HOXC11, HOXC12, HOXC13, HOXC4, HOXC6, HOXC9, HOXD10, HOXD13, HOXD3, HOXD8, HPCA, HPCAL4, HPDL, HPGDS, HPN, HPSE, HPSE2, HR, HRCT1, HRH2, HRH3, HRNR, HS3ST2, HS3ST3A1, HS3ST5, HS6ST3, HSD11B1, HSH2D, HSPA12A, HSPB6, HTR1A, HTR1B, HTR1E, HTR1F, HTR2C, HTR3A, HTR3B, HTR4, HTR5A, HTR6, HTR7, HTRA3, HTRA4, IBSP, ICAM5, ICOSLG, ID3, IDO1, IFI44, IFITM10, IFITM3, IFNLR1, IGF2BP1, IGFALS, IGFBP1, IGFBP2, IGFBP4, IGFBP7, IGFL4, IGIP, IGLL5, IGSF22, IGSF6, IGSF8, IGSF9, IL10RA, IL15RA, IL17B, IL18, IL18RAP, IL1R2, IL1RAPL2, IL20RB, IL2RB, IL2RG, IL36R, IL4I1, IL4R, IMPG1, INA, INAVA, INHBB, INMT, INPP5J, INSM1, INSM2, IQCH, IQSEC2, IQSEC3, IRF7, IRX1, IRX3, ISL2, ISLR2, ITGA1, ITGA10, ITGA4, ITGA9, ITGAL, ITGAM, ITGB2, ITGB3, ITGB5, ITGBL1, ITPKA, ITPRIPL1, JADE2, JAG2, JAKMIP1, JAKMIP3, JAML, JCHAIN, JPH1, JPH2, JPH3, JPH4, KALRN, KCNA1, KCNA3, KCNA5, KCNAB1, KCNAB2, KCNB1, KCNB2, KCNC1, KCNC2, KCNC3, KCNE4, KCNG2, KCNG3, KCNH1, KCNH4, KCNH5, KCNH6, KCNH7, KCNH8, KCNIP4, KCNJ4, KCNJ6, KCNJ9, KCNK1, KCNK12, KCNK3, KCNK4, KCNK9, KCNMA1, KCNN1, KCNQ1, KCNS1, KCNS2, KCNV1, KCP, KCTD16, KCTD17, KCTD4, KCTD8, KHDRBS2, KIAA2012, KIF12, KIF19, KIF21B, KIF6, KIFC2, KIR2DL4, KIRREL3, KL, KLF13, KLF8, KLHDC7B, KLHL1, KLHL11, KLHL14, KLHL2, KLHL26, KLHL3, KLHL32, KLHL34, KLHL38, KLHL6, KLK10, KLK14, KLK5, KLK6, KLK7, KLRB1, KMT2D, KNCN, KNDC1, KRT16, KRT19, KRT222, KRT31, KRT75, KRT80, KRT81, KRT83, KRT86, KY, KYNU, L1CAM, LAG3, LAIR1, LAMB4, LAMC3, LAPTM5, LARGE2, LAT2, LAX1, LBP, LBX1, LBX2, LCK, LCN12, LCN15, LCNL1, LCP2, LDB2, LDHA, LDHAL6A, LDLRAD2, LDLRAD4, LEF1, LEFTY2, LGALS1, LGALS3, LGALS9C, LGI3, LGI4, LHFPL5, LHPP, LHX6, LIG4, LILRA1, LILRA2, LILRA5, LILRA6, LILRB4, LINGO1, LIPE, LIPH, LIPJ, LIPM, LMTK3, LOXHD1, LOXL1, LOXL4, LPAR2, LPO, LRFN1, LRFN2, LRFN5, LRIT2, LRRC10, LRRC10B, LRRC15, LRRC18, LRRC25, LRRC36, LRRC38, LRRC3B, LRRC46, LRRC53, LRRC56, LRRC63, LRRC7, LRRC71, LRRC73, LRRK1, LRRN4, LRRN4CL, LRRTM1, LRRTM4, LRTM2, LSM11, LSMEM2, LXN, LY6H, LY86, LY9, LYPD5, LYPD6B, LYZ, MACROD2, MADCAM1, MAFK, MAG, MAGEA12, MAGEA3, MAGEB17, MAGEC2, MAGEC3, MAGEE1, MAL, MAP1S, MAP3K10, MAP3K19, MAP3K21, MAP4K1, MAP7D2, MAPK10, MAPK11, MAPK15, MAPK8IP2, MAPRE1, MAPRE3, MARVELD3, MAS1, MAST1, MATK, MATN3, MATN4, MBLAC2, MBNL2, MBOAT1, MC4R, MCEMP1, MCF2, MCF2L2, MCHR2, MCOLN2, MDFI, ME1, MEOX1, MEPE, MESP2, MEX3A, MFAP2, MFAP5, MFNG, MFSD6, MGAM, MGAT5B, MGLL, MICB, MICU3, MINK1, MIOX, MIXL1, MLXIPL, MMEL1, MMP1, MMP13, MMP14, MMP8, MMP9, MNDA, MNX1, MOCOS, MORC4, MOV10L1, MPL, MPO, MPPED1, MPZL2, MRAP2, MS4A14, MS4A4A, MS4A6A, MS4A6E, MSANTD1, MSR1, MSTN, MTMR7, MTUS2, MUC1, MXRA5, MYADML2, MYBPC2, MYBPH, MYCL, MYH11, MYH14, MYH15, MYH7B, MYL3, MYL6, MYMX, MYO16, MYO18A, MYO1B, MYO1D, MYO1F, MYO1G, MYOM2, MYORG, MYPOP, MYRF, MYRIP, MZB1, N4BP3, NAALADL1, NACA2, NAGPA, NALCN, NALF1, NAP1L2, NAT1, NAT2, NAV3, NBEA, NCF1, NCF4, NCKAP1L, NCR3LG1, NDN, NECAB2, NEDD4, NEFH, NEFL, NEFM, NEGR1, NEK10, NELL1, NETO1, NEURL3, NEUROD2, NEUROD6, NFAM1, NFE2L3, NGB, NGEF, NHLRC1, NINJ2, NIPSNAP3B, NKAIN2, NKAPL, NKD2, NKG7, NKPD1, NKX2-5, NKX3-2, NKX6-1, NKX6-2, NLRC4, NLRP12, NLRP2, NME2, NMUR1, NODAL, NOTCH3, NOX5, NPAS1, NPC1L1, NPFFR1, NPIPA3, NPY1R, NPY5R, NR1D1, NR1I3, NR3C2, NR5A2, NRAP, NRG3, NRG4, NRGN, NRP1, NSG2, NSMF, NSUN7, NT5C1A, NTNG2, NTSR1, NTSR2, NUDT14, NWD2, NXF3, NXPH2, NYAP1, NYAP2, OBSCN, OCA2, OCIAD2, OLFM3, OLFM4, OPALIN, OPCML, OPN4, OPRD1, OPRL1, OPRM1, OR14I1, OR2B6, OR2L13, OR2W3, OR4N2, OR51E1, ORAI1, OSBP2, OSCAR, OSMR, OST4, OTOGL, OTP, OTUD7A, OXGR1, P2RX2, P2RY10, P2RY8, P3H1, P4HA3, PABPC1L2A, PABPC1L2B, PABPC4L, PADI2, PAEP, PAH, PAIP2B, PAK5, PALM, PANX2, PAOX, PAQR6, PAQR9, PARP10, PARP15, PARVG, PAX1, PAX3, PCBP3, PCDH1, PCDH12, PCDH8, PCDHA12, PCDHA5, PCDHAC1, PCDHB1, PCLO, PCP4L1, PCSK2, PCSK5, PCSK6, PDCD1, PDE2A, PDE3A, PDE6A, PDE6G, PDGFD, PDIA2, PDLIM1, PDSS1, PDXP, PDYN, PDZD7, PEAK3, PELI3, PENK, PER3, PERM1, PFN4, PGCKA1, PGF, PGR, PHACTR3, PHF24, PHLDA2, PHPT1, PICK1, PIEZO2, PIF1, PIGZ, PIK3CB, PIK3R5, PIK3R6, PILRA, PIMREG, PIP5K1B, PITPNM1, PITPNM3, PITX1, PKD2L1, PKP1, PKP2, PLA1A, PLA2G6, PLAC1, PLAC8, PLBD1, PLCB1, PLCB4, PLCH2, PLCL2, PLCXD3, PLD1, PLD6, PLEK, PLEK2, PLEKHA1, PLEKHA4, PLEKHD1, PLEKHG5, PLEKHN1, PLIN2, PLIN4, PLIN5, PLK5, PLLP, PLPP2, PLPPR3, PLVAP, PLXNA2, PMEL, PMFBP1, PMP2, PNCK, PNMA3, PNMA5, PNMA6A, PNMT, PNOC, PNPLA7, PODNL1, POLE, POMC, PON1, POPDC3, POTEI, POTEJ, POU3F1, POU4F1, POU5F1, POU6F2, PP2D1, PPDPFL, PPEF1, PPFIA3, PPIA, PPIP5K1, PPL, PPM1E, PPM1H, PPM1J, PPP1R12C, PPP1R13B, PPP1R14A, PPP1R1A, PPP1R1B, PPP1R9B, PPP2R2D, PPP2R5B, PRAME, PRCD, PRDM11, PRDM12, PRDM13, PRELID1, PRKCD, PRKCE, PRKCG, PRKCQ, PRMT2IP, PRMT8, PROCR, PROKR2, PROS1, PRPH2, PRR18, PRR32, PRR36, PRRG2, PRRG3, PRRG4, PRRT1, PRSS33, PRTG, PRX, PSD, PSMA2, PSME2, PSORS1C2, PTAFR, PTCRA, PTGDR2, PTGER3, PTGIR, PTH2R, PTK6, PTK7, PTP4A3, PTPN20, PTPN22, PTPN3, PTPN4, PTPN5, PTPN6, PTPN7, PTPRC, PTPRH, PTPRM, PTPRR, PTRH1, PVALB, PWWP2B, PXMP2, PYCARD, PYGM, PYHIN1, QRFPR, RAB26, RAB38, RAB3B, RAB40C, RAC2, RAD51AP2, RAG1, RAI2, RANBP3L, RAPGEF3, RAPGEF5, RASAL1, RASD2, RASEF, RASGEF1A, RASGEF1B, RASGRF2, RASGRP3, RASGRP4, RASL10A, RBFOX3, RBM11, RBM24, RBM47, RBP4, RBP7, RDX, RECQL4, REELD1, RELL2, RELN, REM2, REPS2, RESP18, RFPL2, RGR, RGS1, RGS10, RGS13, RGS18, RGS7, RGS7BP, RGS8, RHBDF1, RHBDL1, RHBG, RHCG, RHEBL1, RHO, RHOC, RHOD, RHOH, RHOV, RILPL1, RIMBP2, RIMS1, RIMS2, RIN3, RIPOR2, RIPPLY2, RIPPLY3, RNASE3, RNASE6, RNF125, RNF128, RNF135, RNF212, ROBO4, ROR1, RPL8, RPN2, RPP25, RPS6KA5, RRP12, RS1, RSPO2, RSPO3, RTBDN, RTKN2, RTL1, RTN4R, RTN4RL1, RTN4RL2, RTP1, RTP5, RUMY3, RUMY4, RUNX1, RXFP1, RYK, S100A12, S100A14, S100A8, S100Z, S1PR3, S1PR5, SAA1, SAA2-SAA4, SACK1D, SACK1H, SAGE1, SAMD3, SAMSN1, SASH3, SATB1, SAXO5, SCAMP5, SCARF2, SCGB1D2, SCGB3A2, SCIMP, SCIN, SCN2B, SCN5A, SCNN1B, SCRT1, SCUBE2, SDCBP, SDF2L1, SDR16C5, SEC14L3, SEMA3B, SEMA3D, SEMA3F, SEMA3G, SEMA4A, SEMA4D, SEMA6B, SEMA7A, SERP2, SERPIND1, SERPINE3, SERPINH1, SERTM1, SFTPC, SFTPD, SGCG, SGK2, SGMS1, SGPP2, SGSM1, SH2D1A, SH2D1B, SH2D2A, SH2D3C, SH2D5, SH3GL2, SH3GLB2, SH3PXD2A, SHANK1, SHANK2, SHISA7, SHISA9, SHISAL1, SHISAL2A, SHISAL2B, SIDT1, SIGLEC1, SIGLEC10, SIGLEC11, SIGLEC7, SIGLEC9, SIN3B, SIRPB2, SIRPG, SIT1, SIX3, SIX5, SIX6, SKAP1, SKOR2, SLA, SLA2, SLAMF9, SLC10A5, SLC10A6, SLC11A1, SLC13A3, SLC13A5, SLC16A13, SLC16A5, SLC16A8, SLC17A1, SLC17A6, SLC17A7, SLC18A2, SLC18A3, SLC1A1, SLC1A6, SLC22A10, SLC22A6, SLC22A8, SLC22A9, SLC25A22, SLC25A24, SLC25A41, SLC25A42, SLC25A48, SLC26A7, SLC27A2, SLC27A6, SLC28A1, SLC2A12, SLC2A4, SLC2A5, SLC30A3, SLC32A1, SLC34A2, SLC35F2, SLC35F3, SLC38A5, SLC38A8, SLC39A8, SLC43A1, SLC45A2, SLC45A3, SLC45A4, SLC4A9, SLC5A10, SLC5A5, SLC67A1, SLC68A1, SLC6A1, SLC6A13, SLC6A17, SLC6A20, SLC6A7, SLC7A10, SLC7A14, SLC7A4, SLC7A9, SLC8A2, SLC8A3, SLC9A5, SLCO2A1, SLFN11, SLITRK4, SLITRK5, SMAD7, SMAP2, SMCO2, SMIM10L2A, SMIM10L2B, SMIM22, SMIM24, SMIM32, SMPX, SNAI3, SNAP25, SNAP91, SNCA, SNCB, SNCG, SNPH, SNX20, SNX25, SOCS1, SOHLH1, SOHLH2, SORCS3, SOSTDC1, SOWAHA, SOWAHB, SOWAHD, SOX13, SOX21, SOX3, SOX7, SP140, SP5, SP6, SP7, SPAG17, SPATA12, SPDEF, SPHKAP, SPI1, SPINK1, SPINK8, SPIRE2, SPMIP4, SPMIP5, SPNS2, SPOCD1, SPOCK2, SPOCK3, SPP1, SPR, SPRN, SPTBN2, SPTBN4, SPTLC3, SPX, SQOR, SRD5A2, SREBF1, SREBF2, SRGN, SRRM3, SRRM4, SRRM5, SRY, SSBP3, SSR3, SSTR1, SSTR2, SSTR3, SSTR4, ST14, ST18, ST8SIA3, STAB1, STAC, STAC2, STAP1, STAP2, STARD13, STARD9, STAT4, STC2, STK10, STK31, STK32B, STK32C, STMN2, STOML3, STS, STUM, STX11, STX1A, STXBP5, STXBP5L, SUSD2, SUSD4, SYCE1, SYN1, SYN2, SYN3, SYNGAP1, SYNGR3, SYNGR4, SYNJ2, SYNPR, SYT1, SYT12, SYT2, SYT7, SYT9, SYTL1, TAC1, TAC3, TAC4, TACC2, TACR2, TACR3, TAGLN2, TAOK2, TAS1R1, TAS2R4, TBC1D30, TBC1D9, TBX1, TBX15, TBX2, TBX21, TBX5, TBXA2R, TBXAS1, TCAF2, TCERG1L, TCF20, TCF7L1, TCHH, TCIRG1, TDRD5, TEAD2, TEF, TEK, TEKT1, TEKT3, TERT, TES, TEX22, TEX29, TEX9, TF, TFAP2A, TFAP2B, TFAP2E, TFCP2L1, TFEC, TGFA, TGFB1I1, TGFBI, TGFBR2, TGFBR3L, TH, THEMIS, THPO, THSD7B, TIAM2, TIGD1, TIMD4, TIMP1, TIPE1, TLCD2, TLL1, TLL2, TLR2, TLR5, TLR8, TMC2, TMCC2, TMED8, TMEFF2, TMEM132C, TMEM132D, TMEM139, TMEM151A, TMEM170B, TMEM171, TMEM182, TMEM196, TMEM204, TMEM215, TMEM233, TMEM235, TMEM240, TMEM243, TMEM253, TMEM266, TMEM270, TMEM35A, TMEM45A, TMEM51, TMEM63C, TMEM71, TMEM74, TMIGD3, TMPPE, TMPRSS13, TMTC1, TMUB1, TNFRSF14, TNFRSF1B, TNFSF14, TNFSF8, TNFSF9, TNIP2, TNIP3, TNK1, TNMD, TNNC2, TNNI2, TNNI3K, TNNT1, TOR3A, TOR4A, TOX2, TP53I13, TP53TG5, TP63, TP73, TPBGL, TPD52L1, TPH2, TPM4, TPPP, TPRG1, TPRG1L, TPRN, TRABD2A, TRAF3IP3, TRAF4, TRAT1, TREH, TREM2, TREML2, TRIM17, TRIM23, TRIM38, TRIM4, TRIM46, TRIM58, TRIM72, TRIM73, TRIM74, TRIML2, TRPC5, TRPM6, TRPV3, TRPV4, TSHR, TSKU, TSLP, TSNARE1, TSPAN10, TSPAN18, TSPAN19, TSPAN8, TSPYL2, TSPYL5, TTC22, TTC6, TTC7B, TTC9, TUBA1A, TUBA1C, TUBA8, TUBB, TULP1, TUSC3, TWIST1, TXK, TXLNB, TXNRD3, TYRO3, TYROBP, TYRP1, UBE2QL1, UBL4B, UBL5, UBQLNL, UCN2, UGT2B7, ULK2, UNC5A, UNC5D, UNC80, UNC93B1, UQCRHL, UQCRQ, USP27X, USP31, USP35, USP43, USP44, VAMP8, VANGL1, VAT1L, VAV1, VAX1, VAX2, VEGFD, VENTX, VEPH1, VGLL2, VIM, VIP, VIPR1, VMO1, VNN1, VNN2, VSIG2, VSIG4, VSNL1, VSTM1, VSTM2B, VSTM2L, VSTM5, VWA5B2, VWC2L, VWF, WASF3, WBP2NL, WDR38, WDR62, WDR88, WDR97, WEE2, WFDC1, WNK2, WNT1, WNT10B, WNT2, WNT7B, WNT9A, WT1, WWTR1, XCL2, XG, XIRP1, XIRP2, XK, XKR5, XKR7, XKRX, XPNPEP2, XRCC2, YBX2, YPEL2, YPEL4, YY2, ZAP70, ZAR1, ZBTB18, ZC3H11B, ZC3H12A, ZCCHC12, ZCCHC2, ZDHHC1, ZFP57, ZFP92, ZFR2, ZFYVE28, ZFYVE9, ZIC4, ZMYND15, ZNF208, ZNF215, ZNF385B, ZNF483, ZNF534, ZNF536, ZNF554, ZNF679, ZNF683, ZNF730, ZNF774, ZNF792, ZNF831, ZNF878, ZNF98, ZSWIM9, ZYG11A, ZYX
Column: 41598_2025_95067_MOESM2_ESM.csv--Unnamed_0

Paper: PMC11953321
